Paper: PMC9129103
Gene lists read by software from the paper's tables and supplementary files (Rummagene). Names were converted to human gene symbols, whatever the organism studied; row order is not kept.

Column: NIHMS1651172-supplement-13.xlsx-wnt_genes_LR_NR-Unnamed_0
Caption: NR and CTL neurons (45 genes raw p-value, 8 genes padj) (Fig. 2c and **Table S2**)
Genes (56): CDH3, POU5F1, WNK2, NRARP, APP, WNT5A, FGFR3, LGR5, TLE2, LGR4, NOTCH1, BAMBI, SFRP4, APC2, DAB2IP, FZD2, WNT2B, LMX1A, RSPO2, TGFB1, COL1A1, FZD5, DACT1, AMER2, SHISA6, THRA, GLI3, MGAT3, FZD7, DACT3, WNT7A, LEF1, CELSR3, HDAC1, SFRP2, PTPRO, RAPGEF1, DKK3, GPC3, SOST, TCF7L1, ROR2, FZD4, WNT8B, G3BP1, FOLR1, MAPK8IP1, NID1, SOX2, TLE1, ZNRF3, FRZB, FZD9, MAPK8IP2, EGF, FGFR2

Column: NIHMS1651172-supplement-12.xlsx-VPA_recovered_genes-ALCAM
Caption: 817 differentially expressed genes (DEGs) with an FDR threshold of 0.05 (Fig. 1c and **Table S1**)
Genes (59): TMEM229B, PCDH10, TPD52L1, NPR2, FSTL5, RHBDL3, KIAA0319, GALNT10, CNTN1, CACNG6, RGS9, GAS7, SCN4B, COL3A1, OLFML2B, RTL1, RTBDN, SCN1A, PRSS16, CHRDL1, ARHGEF3, BCAN, CADM1, PDGFD, SLC17A7, ICAM5, GFOD1, TNFSF9, BMP4, PCP4L1, ATP2B3, SEC11C, CABP7, RPRM, SLC35D2, CRB2, BEX5, LONRF3, SLC32A1, KCNH3, CES4A, BRINP2, CDKN2B, PLCL1, MAL2, SNCB, DYNC1I1, SYT7, VWA5B2, SYNPR, SCUBE3, CHD5, TNFRSF11A, ST8SIA5, SP5, PAG1, STUM, RASGRF1, SLC7A14
